Paper: PMC8942500
Gene lists read by software from the paper's tables and supplementary files (Rummagene). Names were converted to human gene symbols, whatever the organism studied; row order is not kept.

Column: ZMEO_27_2054049.nxml--Area
Caption: validating a framework for implementing social accountability at medical schools in the Korean context. **Table 3**  Internal consistency of the HSP modelH(Hardware)F7F8S(Software)F2P(Partner)F5F6
Genes (7): ATP5PF, F2, F5, F7, F8, FUT1, OCA2
